Paper: PMC11055895
Gene lists read by software from the paper's tables and supplementary files (Rummagene). Names were converted to human gene symbols, whatever the organism studied; row order is not kept.

Column: 41598_2024_Article_60541.nxml-Table_1-Sample_code
Genes (19): C2, KRT5, GPANK1, MSH5, C7, PSMD1, KRT4, KRT3, CLIC1, BAG6, C6orf47, RPS5, KRT7, C5, C4A, C3, KRT1, C6, PRB3
